Paper: PMC8924168
Source: Rummagene, which extracts columns of genes from supplementary tables. Genes are given as human symbols even where the study used another organism, and not in the table's order.

Column: 41598_2022_8461_MOESM4_ESM.xlsx-ST4_BRCA1dependentUbProteins-Unnamed_1
Caption: that had been reported in vitro as being substrates or interactors of BRCA1 (Table **S4**)  Supplementary Table S4
Genes (70): BAG2 HGS SLC43A2 CD320 TMEM59 EEF1A1 RPL4 GSTP1 LYN CD93 PKM SLC7A1 RAD18 MYL6 PLEC TXNIP MIB1 RPN1 HSPA1B POLR2A TXNL1 HNRNPM POLR2B PLAAT3 HBB TARDBP IFITM3 UBA1 MTCL2 SRP72 WRNIP1 NFXL1 CCDC50 SCP2 RAD23B ATP1A1 RNF5 S100A10 PABPC1 TSC2 MCM7 IGF2BP2 CYP51A1 SLFN5 HSPE1 DDR1 CSDE1 SLC4A2 F13A1 SLC1A4 NAB2 DDI2 HSP90AB1 CLDN3 SLC1A3 SLC12A2 NOAZFP PML ABCD3 USP5 PARP14 RABGEF1 IFT122 TRAF3 STAM INF2 MRPL50 PRKDC ITGB4 STAT1

Column: 41598_2022_8461_MOESM4_ESM.xlsx-ST4_BRCA1dependentUbProteins-Unnamed_6
Caption: that had been reported in vitro as being substrates or interactors of BRCA1 (Table **S4**)  Supplementary Table S4
Genes (12): KRT25 KRT15 KRT5 KRT7 KRT19 KRT14 KRT10 KRT16 KRT9 KRT4 KRT1 KRT3

Column: 41598_2022_8461_MOESM2_ESM.xlsx-ST2B_Phosphoproteome-Unnamed_1
Caption: BRCA1wt and BRCA1mut and benign ovarian human tissues (n = 10) (Tables S1 and **S2**)  Supplementary Table S2
Genes (1777): ZFP36L2 ZBTB10 NEDD4 ABCF1 CDC37 PCBP2 SEC22B TRA2A CRIP2 SUB1 PRKAA1 ASF1A CDC42BPA SEPTIN8 C1orf52 RGCC NSFL1C HNRNPD KNG1 TCF12 KIF13A CLINT1 SETD2 ELOA XPC SRRM2 KDM2B PRCC LSM14A SEC62 DNMT3A RNPEP SETX BCAM SETMAR UBL7 RANGAP1 N4BP1 ESYT2 ZC3HC1 BUD13 CBX8 NDRG2 ZNF687 KIFAP3 LATS1 LRWD1 PHAX ZNF532 ANKRD54 SMARCA2 SENP3 NUFIP2 CTNNBL1 DDX24 SCNM1 RAMAC GNAS BCLAF1 VAPA PPP1R1B SLC16A1 SPEN INF2 PRKAB2 BAG4 BET1L SIPA1L3 VDAC2 DDB2 RRM2 FNBP1L AKT1S1 RPS17 MPHOSPH8 IRAG2 COL6A3 H1-4 VAMP3 PARP12 APC NR3C1 PARP9 MAP3K7 CWC22 RIC8A YBX1 SEC31A PHACTR4 GPSM1 SH3D19 ZFP36L1 GAPVD1 PTPRC PPA2 PALM2AKAP2 VCPIP1 TBC1D2B ZBTB40 TNS1 RETREG3 MAP1S BASP1 TMEM131 HBB OTUB1 ULK1 RRAGC ARMC1 MON1B KDM5C SLC4A2 OSTF1 MYO9B TRRAP MEX3C TAGLN2 RAB11FIP1 SETD1B PRR5 BMS1 PPP6R3 ACLY PRKCA FRS2 MIDEAS BYSL TBC1D2 TRIM2 DAP LRCH3 NES FAM169A PDHA1 HNRNPDL RPLP2 UHRF2 ANKIB1 IL1RAP PPP4R3A PPP1R13B RERE PRKCI IRS2 STRN4 TBC1D17 ATN1 TCP1 CD276 ATP11B TIAM1 FGD3 IVNS1ABP RCSD1 YJU2 FCHSD1 SUMO1 PLEKHM2 ZNF217 XRCC1 ADD1 ATF2 CBX1 RFX1 TMEM87B ZNF580 MAP3K21 TPMT NUP153 MVP PHF8 TBC1D10B ANKHD1 ZKSCAN8 EIF5B BIRC6 COPA ZNF219 TMX1 HMGA2 ICE1 NOL8 LIMA1 RGS14 RNPC3 PRR12 PGM5 SMN1 IRF2BP2 MYEF2 AKT1 HMGN1 TVP23B CARMIL1 U2AF2 SENP7 SEMA4D TCOF1 AKAP11 MECOM UBXN2B TXLNA MPHOSPH10 STK3 ASMTL TPD52L2 OGA NOP58 RPL13 PI4KB GTPBP1 PBDC1 HSPD1 C19orf33 SRSF1 TPD52L1 USP20 SMC5 EEF1B2 PREX1 HNRNPC CDC42EP1 GIT2 SUPT16H FHOD1 PACS2 ACTL6A LENG1 TBC1D22A AIF1 ITIH2 PAK4 NEMF EDC3 SF3B2 LRCH4 USP11 DPYSL2 SIPA1L1 WNK1 SLC39A10 PDCL PALM ARHGAP25 TNIP1 UBE3A GPATCH4 PALLD KHDRBS1 STRN NCOR1 DPM1 ZHX1 S100A13 CDK18 PGRMC1 TLN1 LYN DSC2 CLMN CETN2 ASAP2 PRR36 SDCBP LMNB1 CHTF18 SSR3 GPATCH2 VCAN SLTM VCL NFIC FUNDC2 UBE2E1 EP300 HUWE1 PPP2R5D OGFR SNTB2 ANKRD27 IGSF9 UTP18 CDK13 RBMXL1 MIA3 BIN2 CDC26 HECA NFATC4 TRIM28 HABP4 ZNF316 FAM171A1 MAP3K20 TBC1D9B PRUNE2 CAVIN1 MON1A NIBAN1 STXBP5 RBBP5 MTX3 SAMHD1 TXNRD3 STAT1 PSMD1 KIAA1191 NHSL3 AATF VAPB FNDC3B EP400 EPN1 KDM1A NELFE PRKRA ENSA RAD54L2 PPP1R12A STIM1 CFL1 GATA6 API5 SMG9 DDX55 ANKRD17 RAF1 SIGLEC7 SRSF3 NAP1L1 NOLC1 GPKOW ARHGEF6 HID1 DPF2 NOP2 MDC1 NUP98 RBM15 PACSIN3 RANBP2 UTP20 PPIL4 AMPD2 SGTA RASGRF2 FOXO3 SCAMP3 SLC4A1AP EIF4EBP2 RFTN1 ABRAXAS1 ARHGEF7 METTL14 KRT8 PRPF3 MCF2L HSPB6 GPHN SLC35D4 TOMM70 DNM1 CDC42EP3 SGPP1 ARHGAP21 NSRP1 CLCN7 SLC38A1 NCOR2 ARHGEF11 ATP2A2 LSR ZNF106 PHC3 ACACA FXR2 PPP1R3G SRSF9 UBXN1 ARHGAP35 GAK AEBP2 MYH14 EIF2S2 IGF2BP2 PCBP1 SNCG RPP30 MTA1 GAB2 SCAF11 NFIX F9 ANLN SET TMEM87A DOCK9 SCRIB RPS6KB2 CLIC6 NFIA EPS8L2 SNAP23 RPS3 TOR1AIP1 LSP1 MED26 TRIP10 PARP4 NELFA F11R SACK1H TNIK SRSF10 HDGFL3 GPATCH1 MED9 RBMX2 GRIP1 TTC7B UNG SAFB FKBP15 CCNY YTHDC1 DDX41 DNAJC9 SSR1 NAGK PNISR NCAPG BIN1 DIDO1 SMARCA4 MARF1 EEF2K HNRNPA1 PPP1R9A NUP133 STT3B GLYR1 TCF20 SRSF4 TRIM25 HDGF EML3 TNC HNRNPU SLC35H1 ZC3H4 APOB LTBP2 DDX42 SEPTIN2 ARHGEF16 SCAMP2 SVIL PARD3B NRK VARS1 DLG1 ZNF446 CEP43 STX6 PLA2G4A AFAP1 PFKFB2 DCAF8 ARAP1 WDR33 ALKBH5 ARHGEF5 RAD51AP1 CLASP2 MTDH FBLN1 LIN52 CLASP1 RBM17 VAT1 TSLIG2 EFHD2 RIF1 IPO5 MIGA2 PDE8A RAB11FIP5 FTO TTC33 PALMD JPT1 INTS3 COMMD9 MTFR1 BCL7C PHKA2 CLDN3 NMNAT1 CNOT12 PDS5B SHROOM3 SEPTIN9 BCKDHA PLCL1 LIMD1 TGIF2 SZRD1 NEK9 MKI67 CAMSAP1 PRRC2A CGN C2CD2 CTNNA2 SLC9A1 ZMYND8 SERINC1 MORC2 AAK1 KRT18 VIRMA ZC3HAV1 SP110 GTF3C2 USP15 UNC13D WDR20 CSTF2 NUMA1 TANK USP16 FAM177A1 ALDOA BLOC1S3 NAB1 OSBPL11 SLK LBH PARP10 NOL4L WDR70 ZYX CAMSAP2 NOTCH2 TGS1 SRRM1 FXR1 LAS1L JUP VIM DFFA PPFIBP1 RAB3GAP1 DBR1 ARHGAP5 MYH9 BAIAP2 KCTD1 SSH3 GFPT1 SLC19A3 ABCC4 MYH11 NUP188 STX7 C1orf35 HSF1 PPP1R7 CDH6 SYNRG LRBA PITPNM3 EIF4ENIF1 TAPT1 SRSF5 DAXX PGR VIPAS39 PSMB10 HS1BP3 NEK1 STX16 ROCK2 TOMM34 DCLK1 C2CD2L LEO1 SLC38A10 OBSL1 NUFIP1 DENND1A ERCC6 CRACDL RER1 STK11IP KMT2C UBA1 IGF2R NAA10 ATRX TUBA4A GATAD2B ATF7 CAV1 ARHGEF28 TNK1 RRAS2 VPS26B NECAP2 UPF3A MAP2K2 CCDC92 ARFGEF2 MVB12A WWC3 TAF12 ZFP91 MYCBP2 CORO7 CHERP REPS1 MEX3A JUNB VDAC1 RALBP1 SLC39A3 PTPRA BRAF ABCA2 MTUS2 TNFAIP2 MYO18A MTA2 APIP ENPP1 CCM2 NUCB2 TET2 SREBF1 PLEKHA5 S100A16 MCRS1 AFF4 ARRB1 PDLIM7 PATJ NIBAN2 WIPF1 ABI1 CLEC16A RSBN1L RBBP6 CENPC SRSF8 OXSR1 CTNNB1 YTHDF2 DCAF1 CHMP2B RTN4 MRGBP AAAS CSRP1 EXOSC9 BOD1L1 TP53I11 PHRF1 MAST4 ESF1 CSNK2B DNLZ MRE11 INTS12 PPFIA1 SPECC1L NMT1 HCFC1 ARHGAP32 MAPK14 TNS2 LIMCH1 HSP90B1 ZNF608 OSBPL3 THUMPD1 ATF7IP ZNF185 FNBP4 STARD3 NCK1 SSRP1 RTF1 FLII SQOR SERBP1 PURA COG3 PARN AP3D1 NECTIN1 GYS1 PAICS HERC1 PDLIM3 ARHGAP17 ABLIM1 BRD7 FKBP4 MAP3K1 TRIM22 NCBP1 DIS3L2 PRKAB1 BCL3 NCAM1 SSB PTPN12 SERPINC1 CBY1 ZMYM4 SLC16A2 TOM1L1 CARD9 PHPT1 XPO1 WDR43 TBC1D1 PCARE CC2D1A HDGFL2 CLIP2 REEP3 SLIRP DBNL GRB7 SNX2 AKAP8 POM121C CCDC82 TMX2 BPTF CAVIN3 PPP1R3D SNRNP200 CDK16 HDAC1 ZNF358 NUP93 LMNA TSC2 REEP4 PPP4R2 RBM7 NOC3L PPME1 SRRT MYO1C PPP1R3E RRAD YWHAZ BAIAP2L1 ARHGEF12 CD74 TOMM20 PYGO2 DNMT1 CMTR1 PAK1 CAST QSER1 BDP1 DYNC1LI1 STRIP1 PIMREG WDR44 SRSF6 DCDC2 PI4K2A BRD2 MYO1E ZC3H18 REM1 TASOR ITSN1 RANBP1 CABIN1 PML EPS15 COBLL1 MSL3 MARCKS EIF2A YAP1 MAP2 DCP1A PRPF38B UFD1 UBE2O OTUD4 COASY USP40 PPAN PTPN21 ANKRD13D GTF2F1 ARHGEF17 CNOT3 GNL1 ZNF609 ALS2 USP24 GIGYF2 RNF4 MAP4K5 TNPO2 KIF3A PDLIM4 PARD3 THOC2 CNOT4 SP100 PLIN5 ARFIP1 ARL6IP4 CKAP5 MEIS1 DNPH1 RIC1 SRC KCTD12 STARD10 DOK7 ASAP1 FAM219A DOCK10 PURB GIT1 MGMT TRIM29 UNC93B1 STK11 CHD7 AHSG PAG1 SYMPK DCAF6 STAU2 FGD1 SHROOM2 DGCR8 CEP41 MEPCE ARHGAP18 ERBB2 PAFAH1B2 PITPNM1 MATR3 NR2F6 ATP6V0A2 ARHGDIA GSK3B ARFGEF1 PCYT1A NUCKS1 CUX1 FASN TRUB1 NUP214 PRPF40A PHF6 CAPZA1 MED24 AAGAB CTR9 RBBP8 MRTFB HOMER3 CCDC43 MARK2 LAD1 SYNPO2 PHLDB1 SH3BP5L CASP9 EIF3B SP4 BAZ1B FAM76B ALB ATG2B PAXBP1 CCDC86 THRAP3 SMC4 GCFC2 MFSD6 PBRM1 ANKS1A CCNL1 DNM1L NRBP1 GMIP OCIAD1 PPIP5K2 TK1 BCL9L FAM117B ZHX3 ITPRID2 MAP7D1 TRPT1 UBE4B NOP14 PRKAR1A SUPT7L CHAMP1 ARMC10 CLN6 GPATCH8 RFC1 EDC4 CD2AP CCDC97 MBP NSUN2 DENND4C SDC2 BAD AP3B1 TFPT USP39 MAVS HDAC7 RPAP3 PLEKHA3 ADSL RCC1 H1-10 OPTN ARX CHD9 ARHGAP44 STUB1 NCOA3 NRP1 PABIR1 RMDN3 SRGAP3 RBM15B FLNA NRDC MECP2 FETUB HDAC2 MNAT1 EIF4B CAPZA2 FRA10AC1 MSH6 NFIB PRKAR2A SH3KBP1 EIF4G1 TBC1D5 PA2G4 SORBS1 EVPL PLEKHA7 RBM6 CHD8 ADAM17 ITGA5 CHAF1B GINS4 MCCC1 TJAP1 HIVEP2 DEPDC5 RNF20 FZD6 KRI1 KCTD15 BCL9 LIPE YBX3 CCNYL1 NUP160 C2CD5 CCDC167 ZNF148 DYNC1LI2 BET1 CASP2 TRIM24 CCDC85C KLHDC4 PELP1 RANBP3 TRA2B RAD18 DLGAP4 CASK LASP1 RALGAPA2 ATP2B4 TBC1D25 GBF1 HERC2 HARS2 CHLSN TBC1D22B IRAG1 PABIR2 RGPD5 XRCC4 BNIP3L ERMP1 USP10 NF1 SERPINA10 WIPF2 FOXK2 DDX1 EIF4G3 DCTN2 RNF113A RABL6 CDR2L ZKSCAN1 TOP2A SORBS3 DNAJC21 CADM1 PPIG PKN2 SDAD1 KIF5B OXR1 CSTF3 HTATSF1 CAMK2D ZFR ZBTB7A HNRNPM RAB8A TAF7 SAMD4B NAB2 REPIN1 MPRIP HMGA1 SND1 IQSEC1 WRAP53 RBM25 DMXL1 MYH10 CWF19L2 DSTN EBAG9 NEXN BMP2K PTMS EPS8L1 RAD9A MIB2 RANBP10 FAM234A RBM12 CEP68 USP4 PEX1 BRD3 TTLL12 EPRS1 AKR7A2 INTS1 TMEM51 ITSN2 EPS8 ZRANB2 PHIP FOSL2 SART3 SDK1 TJP3 MDN1 IRF2BP1 SRPK2 RNF31 NOC2L SEC16A GOLGA4 KANK2 GREB1 ADD2 MAPK1IP1L H1-3 RECQL5 ARID1A TMEM230 GRK2 HNRNPUL2 LMNB2 SMAD2 IWS1 NIPBL LUC7L2 COPB2 PCIF1 FAM110C PRPF38A SH3BP2 STARD3NL CIC CANX UCK1 ZC3H13 MCM3 PTPN14 IRF2BPL ILKAP POLD3 ACAP2 GUCY1A1 DDX51 NUP107 BCOR ELF1 SYNE1 KHSRP POU2F1 CNOT2 MCM4 ATG9A EIF3G FKBP5 CTNND1 AKAP13 ATL1 MIEF1 ZDHHC5 CAP1 NAF1 HNRNPK ARHGAP1 BCL10 PPHLN1 ALG3 SLU7 SASH3 ZFYVE19 ARK2N NHERF1 REPS2 LARP7 MED13L SEPTIN5 KIF1A CAPG ARHGAP12 SAC3D1 NEDD4L SIRT1 ANK2 SAMD9 ATG4B CERT1 RPRD1B DEK SMARCC1 SNX1 IBTK TLE3 PDLIM2 SRSF2 GTF3C3 BLTP3B ARHGAP45 PPP1R14A RBM5 SPG11 IFI16 SCEL SNTB1 ZNF503 MYLK ERBIN MACF1 TLN2 XRN2 DYNC1I1 MICAL3 CDC42BPB TOE1 CLNS1A NUCB1 DTD1 SNAPIN TMOD3 ANAPC1 DHX9 CCDC6 DDX46 RAB7A UBN1 VPS13C PSMD2 NPM1 HP1BP3 CDYL FAM193A RAVER1 ATXN2L PPFIBP2 KTN1 NADK RBM33 NUDC SH2D4A KLF3 EVL EEF1D CHD4 RAPGEF6 AXIN1 SPTAN1 LARP1 TAB2 OSBPL1A RNASEH1 SNRPF PLCD1 BNIP2 OLFML1 PABPN1 RBM23 STBD1 WDR26 CPD AFDN PPL ZBTB20 MINK1 CDK11B LARP4B SCAF1 MAPT GTF2I KRCC1 ATP2B1 LIG3 TBC1D15 DEPTOR TMPO CLN3 CAD ANKLE2 ZNF830 PBX2 HMGN3 WAPL KDM3B TGFB1I1 PDXDC1 PAGR1 CLIP1 AMOT ZSCAN18 PUM1 TJP2 CBX3 CEP170B ADD3 CCAR2 DOCK2 SMC3 BABAM1 RPS6KA1 JADE3 AGFG1 ARHGEF26 PXN ROCK1 H1-2 SRSF11 DOCK7 RSL1D1 DPYSL3 IFNAR1 SSBP3 BAG3 EIF4A3 KIAA1217 SRFBP1 PLEKHA2 PKP4 ADAR TAB1 TEAD3 GNG10 NDRG1 HSP90AB1 ZMYM3 RAI14 DDX54 TACC3 ARHGEF2 SCFD1 TPI1 XPO6 RPRD2 SLC7A6OS USP48 TMSB4X SKIC2 OGDHL MAPK3 FAM117A URI1 PKNOX1 WDR4 TP53BP1 SLC39A7 BSDC1 RPS6KA3 ABI2 NUP50 SRF NKAP WWC1 LRRFIP2 C1orf226 SNIP1 LDB1 DSN1 ARID4B FCHO2 DHCR7 MXRA7 BRD4 RBM8A CEP170 DAB2 SUGP1 CENPA ITPR3 NUCLEOLIN ITPKB RBM34 SCAF4 CIAPIN1 OTUD7B UBXN7 DNAJC2 RBM12B RBL2 UBE2J1 PRKACA GEMIN5 RTN3 SYNE2 PFDN4 TTC28 POGZ GORASP2 KAT7 MIIP U2SURP ATL3 PACS1 DBN1 ELL LRIG1 TCEAL3 CPSF7 TFIP11 SLC20A2 CDH11 SASH1 LPIN2 RABGEF1 HNRNPUL1 G3BP1 MED1 HSPH1 SLC4A4 DOCK11 AKAP1 UIMC1 CTPS1 PHF2 UBR5 DSG2 TGOLN2 PPP1R10 EXOC4 IRS1 RSRC2 AHNAK TBC1D4 HACD3 DENR LRRFIP1 VPS4B VPS50 SPARCL1 ZCRB1 BRAP CCNH BCR ZNF638 PNN SAP30L EXOC1 SQSTM1 KLC2 TMCC1 PRP4K CERS4 WIPF3 CRTC2 CSDC2 SPAG9 GPS1 SLC12A2 PROSER2 MTMR3 DVL3 EIF4EBP1 TASOR2 RRP8 UBAP2L TMEM201 EI24 SAP30 STMN1 IQGAP1 MTOR OSBPL9 SPP1 OSBP RREB1 MAGED2 SLC16A3 PFKFB3 DDX21 MAP3K5 PWWP2A DNAJC5 PARD6G PRRC2C CCDC9 TMF1 CCNK PTMA RAP1GAP PNKP IQGAP2 JMY EPN2 AHNAK2 DENND5B PDCD4 RB1 GTF3C1 PLCB3 FOXK1 ST13 EIF3J PEX14 ALPL RBM10 STARD13 KDF1 HIRIP3 BACH1 ZNF579 SON TAOK3 FN1 DSP NOP56 QRICH1 TOMM22 LBR PIKFYVE PUS1 SRSF7 SIN3A SORBS2 HTT C1orf21 NUP155 FMNL2 UNK GPN1 AKAP17A TERF2IP FNBP1 PCNP RALY PLXNC1 TRIM33 FUNDC1 PPP1R18 FILIP1L STX4 FGA PANK2 CDC42EP4 WIZ TRPS1 MLLT1 EIPR1 HDLBP LIN37 RAD23B ZNF592 HLA-B ETV6 RPTOR BACC1 TFDP1 CTNNA1 L3MBTL2 PRKAR2B GOLGB1 FAM53C ARGLU1 ZMYM2 CARHSP1 ELF4 NSL1 RBM39 CHMP3 FNDC3A SRP72 SHTN1 HSPB1 PAK2 TCEA1 ANK1 EML4 ENTR1 ZFAND3 CHD3 BAG6 ANTXR1 KGD4 CHD2 PRRC2B PBXIP1 NASP MAP3K2 S100A11 STK10 SPINDOC TMEM94 CAAP1 H1-5 BAP1 LEMD2 PGRMC2 MCM2 FERMT2 KPNA2 PGM2 EXD3 PKP3 ATXN3 NBN NUP88 OBI1 HSP90AA1 ZNF768 JUND CD44 JCAD RBM26 TOP2B GPALPP1 DHX34 GSK3A CDS2 VAMP4 PHF3 LMO7 SPTBN1 FTH1 TALDO1 SHC1 LRRC47 ATL2 DMD ABCC1 CTIF PCF11 TJP1 MICAL1 SMARCAD1 MAP4K4 KIAA1143 EHBP1L1 PEA15 PLXDC2 AKAP12 PEBP1 LARP4 KIAA0930 SNW1 WAC GTF3C4 PLCL2 DDX20 SUDS3 RPS3A ARFGAP2 LCP1 CCDC8 PAXX CTTN GATAD2A RAD50 MTCL2 PSMF1 SH2D3A KMT2D WRNIP1 YY1 PTDSS2 TCEA3 ASXL2 SF3B1 GRAMD2B SF1 BNIP3 FIP1L1 ESYT1 CAVIN2 UBE2V1 NELFB NAP1L4 RSF1 APOL1 GPRASP2 POLR1F FANCD2 MYBBP1A ACSS2 DTX3L PRKCD MTA3 KLC4 TNS3 TFG EPB41L3 RPS6 KRR1 PHF21A CYBRD1 SART1 SMARCC2 MTMR12 EPPK1 EPB41L2 ZCCHC8 RALGAPA1 LUZP1 SORT1 RPS27 DHX16 FARP1 RBM14 TNRC6C NFATC2IP POLR2A PTPN2 PCM1 EHD2 ARFGAP1 DOK3 LRRC71 MTFR1L RHBDF1 EIF4G2 USP8 MCM3AP PRPF40B YWHAE LIG1 TMSB10 STRN3 MAP1A ZNF318 KAT8 PITPNM2 RETREG2 PDS5A TRAFD1 PLEC MARCKSL1 EPS15L1 DNAJC1 NMD3 PKP2 AFAP1L1 EPB41L1 FAM174C KIAA1671 PALM3 CELSR1 KLC3 APBB1IP HDAC4 KPNA3 ZC3H14 SCAF8 UFL1 STAT3 GOLGA5 ASAP3 MFAP1 SEC61B PJA2 PRKD1 ERCC5 ADGRL2 PRKAR1B DKC1 SEPTIN7 TACC1 FAM91A1 DDX11 MPHOSPH9 RABGAP1 PARD6B NCOA2 TACC2 RFFL SMARCA5 MAP4 FUBP1 STOML2 ADNP TRIP12 EHBP1 HNRNPH1 NIFK SNRNP70 MISP SETD1A ACIN1 NACA TPX2 MCRIP1 FLNC PGK1 DDA1 PATL1 ERF CDK12 MCM6 SIPA1 PSIP1 PLEKHO2 INTS13 ANK3 PUM2 CLDN12 CRTC1 MAP1B CASC3 PAX8 RRBP1 ILF3 MAPK1

Column: 41598_2022_8461_MOESM2_ESM.xlsx-ST2C_Ubiquitinome-Unnamed_1
Caption: BRCA1wt and BRCA1mut and benign ovarian human tissues (n = 10) (Tables S1 and **S2**)  Supplementary Table S2
Genes (358): UBFD1 APEH GSTP1 H1-2 TCEAL4 EPS15 MYH9 PPIA ARL8A YWHAZ ITGB1 PSMD2 MTHFD1 IDE ATP2B1 TKT NDUFA8 TRAF3 MRPL50 ATP1A1 CCT6A LAPTM4A RNF25 TARDBP LAMTOR1 HNRNPC WRNIP1 SLC43A2 SRP72 TSNAX CAV1 DES RPS27A SLFN5 KCTD10 HSPE1 RNF213 SLC16A4 CTNND2 CLTC NFXL1 TOLLIP LYN ATP2B4 SCAMP3 CRABP2 S100A6 CCT2 SLC44A2 GNG5 PSMC6 TEP1 HUWE1 PLEC HNRNPA1 HSPA1L CLDN6 VAT1 DNAJB2 EEF2 HSPB1 CUL3 CTSB PSMD1 ARHGAP1 VDAC3 RNF170 F11R CLIC1 STAM MAPRE1 PRDX2 SELENBP1 GPRC5B GNA11 PHGDH COPA HBD GNAS SSB TANK SPART ADAM17 CADM1 SDSL SLC7A5 PPP2R1A TCAF1 CD93 RPS24 SLC34A2 YWHAB FAM234A RO60 ALDOA CTNNA1 SLC43A3 GNB1 NUP133 PSMA6 CTNND1 CDK5RAP3 ANXA5 HSPD1 FAF1 ITCH TXNL1 VCL DDR1 HGS ERH NDFIP2 XPO1 RPS3 GPNMB MSN PTMA CDC50A HSD17B4 RPL18A TUBB4B RFTN1 TALDO1 EEF1G CAP1 RABGEF1 S100A10 TXNIP SLC4A2 YWHAE CLTA CHIC2 CAVIN1 RPL10A SLC16A3 VCP SCP2 TFG DAG1 BTN2A1 SPINT2 BTF3L4 SCAMP1 ATIC VASN TRIM25 VDAC1 LAPTM5 DDB1 UCHL1 ATXN10 AIMP1 SLC40A1 WDR1 PGRMC1 IQGAP1 PRKDC CCT7 EPN1 UBE2T BIRC6 EPS15L1 EIF3D FCER1G RPS2 PFN1 S100A11 ALDOC HBA1 UGP2 HBB ADRM1 NUP93 SLC29A1 BAG2 JOSD1 ILF2 NEDD8 PCBP1 PML MCM7 RPS20 TMEM87A CRYZL1 F13A1 TUFM COMT KRT18 TPI1 IMPDH2 RPN1 PDCD6IP ADSS2 ARIH1 PPP2R3A BRAP CD47 SLC1A3 NAB2 GPRC5C ICAM1 EPB42 KRT8 VAMP8 SLC12A2 CSDE1 EIF3A MPRIP RPS12 TSC2 OTUB1 GPI ANXA6 NACA NRP1 CCT8 TCP1 SLC7A1 MYO6 RAD23B ARL8B MTCL2 LDHB ALDH9A1 DDI2 SLC44A1 ATXN3 RAD23A NGLY1 MYL6 INF2 TMUB1 NOAZFP PLAAT3 POLR2A USP9X CD320 SET SLC3A2 EZR TRAF2 AARS1 ILF3 GSN PRDX1 PRKAR1A ANO6 CUL5 STAT1 KRT7 GAPDH RTCB RAD18 SLC15A4 PARP14 APOC1 SFPQ JAK1 PARP9 SGTA UBE2K ENO1 AHNAK RBCK1 TMPO BCAM CFL1 IFT122 UBE3A LMNB1 TUBB ABCD3 APOL2 PPID RNF5 ITM2C XRCC5 EPCAM PGK1 PGD UBE2L3 CNDP2 MVP WIZ HIPK2 PCBP2 NONO MTX1 UBR5 UBA6 HSP90AB1 CLINT1 APOA1 CLDN1 ERBB4 GJA1 TTYH3 PKM SLC1A4 CCDC66 USP5 DBI PKP4 UBE2C PSMC3 PCNA PRPH CYP51A1 AP2M1 RHOT1 TOM1 PGAM5 DCUN1D1 UBA1 ITGB4 CLDN3 RPS21 NCAM1 OPTN POLR2B STOM IGF2BP2 TMBIM6 BAG1 PEG3 VAMP5 TPM4 SLC16A1 PABPC1 PSMA2 TMEM59 UBE2N ALB ITM2B ATP5F1B ZPR1 HSPA8 LTA4H RPL4 SPATA2 MTMR12 VIM RNF185 MIB1 SORD CAPZB GLUL HNRNPM USP24 CCDC50 FZD1 NAPEPLD ANKRD13A RPL3 GNB2 LAP3 TMSB4X OLA1

Column: 41598_2022_8461_MOESM3_ESM.xlsx-ST3_CoregulatedProteins-Unnamed_1
Caption: phosphorylation and ubiquitination corresponding to a total of 82 sites (Fig. 3B and Table **S3**)  Supplementary Table S3
Genes (22): INF2 RPS3 HSP90AB1 CAVIN1 VIM LRBA KRT18 S100A11 VAT1 CAP1 TMPO HUWE1 PML CTNND1 SLC4A2 CTNNA1 CAV1 YWHAZ KRT8 SET ATP2B1 CLDN3

Column: 41598_2022_8461_MOESM5_ESM.xlsx-BRCA1dependentPhosphosites-Unnamed_1
Caption: phosphorylation sites, upstream kinases were reported in 35 sites corresponding to 33 proteins (Table **S5**)  Supplementary Table S5
Genes (335): UBAP2L VCAN CAST SNAPIN TRIM22 ASAP1 SCAMP3 PAK1 DOCK11 MICAL3 MARCKS HMGA1 NIPBL MBP MCM3AP NECTIN1 MAP1S PAFAH1B2 NUP133 SRSF7 ATXN3 HID1 SCAF11 SORBS3 DBN1 LARP7 SLC39A3 TCF20 CBY1 EPS8L2 PHF2 FLNA ARHGAP12 ZC3HAV1 GSK3B EIF4B CDK12 TRPS1 PARN STARD3 GATAD2A ST13 FETUB ELOA CHAMP1 SRSF10 SP4 HMGN1 CORO7 CCNL1 RETREG2 SLC38A10 FOXO3 ITSN1 ACSS2 PCBP2 LIG1 ATRX TJP2 NUCKS1 NOP14 SYNRG PACS1 NRP1 MARCKSL1 MCM6 PHC3 CADM1 BRD4 ABCA2 RPTOR CAAP1 OSBP RPLP2 IQGAP2 ILKAP ESYT2 DAP AHNAK POLR2A NHERF1 PI4KB AAGAB PARP9 PRR5 CTNNA1 VCL HTATSF1 ATG2B PPIG SPEN DEK PCIF1 CLDN12 PLCD1 ZNF592 NDRG1 DAXX EHBP1L1 PSIP1 TNS2 DOCK9 AEBP2 PRUNE2 PML LUZP1 BLOC1S3 TOMM70 SHROOM3 DDX20 CASP9 IFNAR1 NSUN2 DSG2 DTX3L SORT1 DTD1 ABLIM1 PCF11 FOSL2 CD2AP LIPE ZC3H4 ANLN F9 MAP3K1 S100A16 SCAF1 IRF2BP1 ARHGAP35 REPS2 IGSF9 PHPT1 ZSCAN18 ERBB2 FARP1 TNS3 MTMR3 DCAF8 SYNPO2 CIC RSF1 SRSF8 TGFB1I1 GLYR1 CELSR1 UNC93B1 DLG1 AAK1 ARHGAP44 STX4 STAU2 ARAP1 BCLAF1 PPP6R3 EXD3 SPP1 CLEC16A CERT1 PHRF1 RBM10 FAM174C CLIP2 PHF6 HOMER3 PHLDB1 SART1 MCF2L BCL7C ZNF316 FTO CEP170 H1-10 ANKHD1 PATJ PLEC BUD13 CTNNA2 LMNB1 RBM14 PAXX NOP58 SLC4A2 TAOK3 PROSER2 LRRC47 TXNRD3 SLTM ARHGEF7 CHMP3 TJP3 CD74 FAM117A GTF3C2 TEAD3 ZNF185 CAPZA1 SRRM1 ZNF608 ERCC5 LENG1 MICAL1 SRSF2 OXR1 ASAP3 EPB41L2 CCDC85C RPS6KB2 DPYSL2 DOCK7 PWWP2A VIRMA RRAS2 WWC3 PFKFB3 CAPG N4BP1 EML3 GRAMD2B MYO18A MAST4 SIGLEC7 RAB11FIP5 PCM1 NEDD4 TP53BP1 LARP1 SSRP1 KDM2B PLEKHM2 MAP7D1 SNTB1 TMEM87B MCCC1 FASN BCL10 RPS17 THRAP3 KCTD12 TBC1D10B HTT FKBP15 PDS5B GUCY1A1 ITPR3 PDLIM2 SORBS2 SDC2 NIBAN1 ATXN2L PPP1R1B ZMYND8 H1-5 SRRM2 SH2D3A ZNF318 KCTD1 AKT1S1 MIGA2 TOP2B TBC1D17 KPNA3 TMEM87A CTNNB1 OSBPL1A ATG9A AKAP12 LSR PPP1R9A ITPRID2 GYS1 EPRS1 SLK BCL3 MAP1A MPHOSPH9 AP3D1 GIT1 TNFAIP2 SCRIB HDAC7 TBC1D9B NOTCH2 ARFGAP1 ZMYM4 PABIR1 FXR1 KANK2 PRKAB2 EHBP1 TNS1 VDAC2 FRS2 REPS1 RBM15B NECAP2 CHD9 BCKDHA PRPF40A TNIP1 CASK ZC3HC1 BRAP CCNY GIGYF2 EML4 C1orf35 RETREG3 CCDC86 SHC1 RCSD1 LSP1 C2CD2L KLC3 MNAT1 MAP1B NAA10 RAD9A BACH1 SEPTIN7 KIF1A AKT1 DEPDC5 BCAM EVL MTA3 ABRAXAS1 BIN2 BAG3 RSL1D1 DMD EFHD2 KIFAP3 KIAA1217 MDC1
